Gene lists read by software from the paper's tables and supplementary files (Rummagene). Names were converted to human gene symbols, whatever the organism studied; row order is not kept.

Genes (37): AHSG, APOC3, APOD, APOE, ARHGDIB, BCHE, C4B, C6, CALU, CD14, CD5L, CFHR2, CFP, CTSD, DBH, ECM1, F13B, GC, GGH, GSN, IL6ST, ITIH3, LCN2, MMP2, MYH9, NID1, PCSK9, PHOX2B, PLEK, PLXNB1, PON1, SERPINF2, SH3BGRL3, SHBG, TNXB, VWF, YWHAE
Column: biomedicines-08-00455.nxml--Gene_Name
Caption: time, as well as the between-group differences, are shown as lowest adjusted p-values in **Table 2**  37 differentially abundant proteins corresponding to response/time interactionSHBGAPODITIH3PLEKVWFARHGDIBAPOC3BCHEPON1TNXBGCC4BAPOECTSDGGHDBHIL6STPCSK9ECM1YWHAELCN2SH3BGRL3CFPCD14SERPINF2CFHR2MMP2C6CALUNID1MYH9F13BAHSGPHOX2BPLXNB1GSNCD5L

Paper: PMC7692261
